Gene lists read by software from the paper's tables and supplementary files (Rummagene). Names were converted to human gene symbols, whatever the organism studied; row order is not kept.

Genes (88): ABL1, ACTB, AKT1, APAF1, B2M, BAD, BAG1, BAG3, BAG4, BAK1, BAX, BCL10, BCL2, BCL2A1, BCL2L1, BCL2L10, BCL2L11, BCL2L2, BCLAF1, BFAR, BID, BIK, BIRC2, BIRC3, BIRC6, BNIP1, BNIP2, BNIP3, BNIP3L, BRAF, CARD6, CARD8, CASP1, CASP10, CASP14, CASP2, CASP3, CASP4, CASP5, CASP6, CASP7, CASP8, CASP9, CD27, CD40, CD40LG, CD70, CFLAR, CIDEA, CIDEB, CRADD, DAPK1, DFFA, FADD, FAS, FASLG, GADD45A, GAPDH, HPRT1, HRK, IGF1R, LTA, LTBR, MCL1, NAIP, NOD1, NOL3, PYCARD, RIPK2, RPL13A, TNF, TNFRSF10A, TNFRSF10B, TNFRSF11B, TNFRSF1A, TNFRSF21, TNFRSF25, TNFRSF9, TNFSF10, TNFSF8, TP53, TP53BP2, TP73, TRADD, TRAF2, TRAF3, TRAF4, XIAP
Column: pone.0120936.s001.xls-Gene_Table-Unnamed_3
Caption: The PCR-array data are displayed as Supporting Information (file name: **S1_DATA SET**)  PCR-array raw data.(XLS)  Click here for additional data file

Genes (83): ABL1, AKT1, APAF1, BAD, BAG1, BAG3, BAG4, BAK1, BAX, BCL10, BCL2, BCL2A1, BCL2L1, BCL2L10, BCL2L11, BCL2L2, BCLAF1, BFAR, BID, BIK, BIRC2, BIRC3, BIRC6, BNIP1, BNIP2, BNIP3, BNIP3L, BRAF, CARD6, CARD8, CASP1, CASP10, CASP14, CASP2, CASP3, CASP4, CASP5, CASP6, CASP7, CASP8, CASP9, CD27, CD40, CD40LG, CD70, CFLAR, CIDEA, CIDEB, CRADD, DAPK1, DFFA, FADD, FAS, FASLG, GADD45A, HRK, IGF1R, LTA, LTBR, MCL1, NAIP, NOD1, NOL3, PYCARD, RIPK2, TNF, TNFRSF10A, TNFRSF10B, TNFRSF11B, TNFRSF1A, TNFRSF21, TNFRSF25, TNFRSF9, TNFSF10, TNFSF8, TP53, TP53BP2, TP73, TRADD, TRAF2, TRAF3, TRAF4, XIAP
Column: pone.0120936.s001.xls-Average_Ct-Unnamed_1; pone.0120936.s001.xls-Average_Delta_Ct-Unnamed_1; pone.0120936.s001.xls-2_-Avg_Delta_Ct-Unnamed_1; pone.0120936.s001.xls-Fold_Change-Unnamed_1; pone.0120936.s001.xls-p-value-Unnamed_1; and 1 more
Caption: The PCR-array data are displayed as Supporting Information (file name: **S1_DATA SET**)  PCR-array raw data.(XLS)  Click here for additional data file

Paper: PMC4388814
